Paper: PMC8490290
Gene lists read by software from the paper's tables and supplementary files (Rummagene). Names were converted to human gene symbols, whatever the organism studied; row order is not kept.

Column: v1.xml-Table_2-Gene_Symbol
Genes (19): ANKFN1 ASMTL CCL25 CPSF1 DEFA6 EYA1 GREB1L GRPR IGF2 MUC6 NEK10 OLFM3 PAGE1 REXO1 SGPP2 SOX30 TKTL1 TRPM3 UGT2B4

Column: v1.xml-Table_3-Gene_Symbol
Genes (14): AQP5 CSKMT DEPDC4 DES DGAT1 EVC GARNL3 PER1 PRSS21 RNF38 SERPINB3 UBA7 ZBED3 ZIC1
